Paper: PMC9887873
Gene lists read by software from the paper's tables and supplementary files (Rummagene). Names were converted to human gene symbols, whatever the organism studied; row order is not kept.

Column: 12885_2023_10584_MOESM1_ESM.xlsx-Supplementary_Table_S1-Supplementary_Table_S1_Cuproptosis-related_gene_from_previous_literatures
Caption: The overview of this study is illustrated in Fig. **1**  Additional file 1: Supplementary Table S1. Cuproptosis-related gene from previous literatures. Supplementary Table S2. The metagenes list of pan-cancer immune. Supplementary Table S3. The primer sequences of β-actin, AC005790.1, AC011472.4, AC099791.2, AC144450.1, LIPE-AS1, and STPG3-AS1. Supplementary Table S4. Identification of cuproptosis‑related lncRNAs
Genes (13): LIAS, FDX1, PDHB, LIPT1, DBT, DLAT, ATP7B, ATP7A, DLD, SLC31A1, PDHA1, DLST, GCSH

Column: 12885_2023_10584_MOESM1_ESM.xlsx-Supplementary_Table_S2-Supplementary_Table_S2_The_metagenes_list_of_pan-cancer_immune
Genes (767): COL23A1, NAA16, NFATC2IP, C3AR1, ICAM3, TREML1, CYLD, CD3G, DDX17, KRT80, STAB1, FZR1, GUSB, IKZF1, MS4A2, CHRM3, FGF7, CRYBB1, FCAR, HUNK, CD69, GRB2, CD300LF, ALDH3A2, ARHGAP10, TREM1, GPR25, PLEK, RGS1, SKAP1, GPX1, PIK3IP1, LGMN, SLC7A7, HAPLN3, IL10RB, ALDH1A2, B3GAT1, ABHD3, IGFBP5, HSPB6, ADAM8, ICAM2, TYRO3, TMED2, CNR2, CLEC5A, ITGB4, AICDA, TMBIM6, CTSD, AQP3, FOSB, BTN2A2, FST, CFP, EMP1, IL34, FCRL4, TIGIT, TAL1, XRCC6, HIGD1A, CYBB, CD8A, S100A8, SPIB, SETD7, TNIP2, MICA, CYRIA, TPK1, CLEC17A, SIRPA, KIR2DL2, ADAM28, CD96, PKM, IL3RA, FADD, DRC2, GLS2, CA2, IL21R, ABTB1, ACTG1, IL17A, DNAJC12, SIGLEC10, B3GALNT1, ENG, RRAGD, RBMS3, PGGHG, SEC14L1, PTGIR, EIF4A1, LRRC32, AKR7A3, GAB3, SYNM, CD3D, CCL26, FCGR2B, DGKH, SPCS3, UBASH3A, CSF1, CLIC3, MBP, LCK, KIR2DS4, CD52, KIR2DL1, CCL21, RNASE2, ARL1, GREM2, FSTL1, CYP27B1, UBD, HLA-DPB1, USP9Y, CAPG, SDCBP, CD109, CD207, ABAT, NKG7, HVCN1, SFXN3, KLRF1, CLEC9A, SCG2, CCDC88A, MAGED1, KLF5, PDE6C, CD86, CNPY3, RRP12, S100A4, DBNL, C2CD4B, FLT3LG, CLEC1A, HK3, GZMK, RTKN2, MAPK7, PSAP, TOGARAM2, TLR8, TNFSF14, C1orf54, FFAR2, ADGRE3, ITGB1, IL5RA, COL4A1, DLEU7, CETN3, STEAP4, INKA2, SH3KBP1, TMPRSS3, NCAM1, HS2ST1, F11R, MS4A6A, CD38, METTL21A, CSRP2, ILDR1, CSTB, CSF1R, SORL1, CD84, PDCD6, INPP5F, BACH2, IFI16, CD48, FCER1G, COL5A3, CHST15, SIGLEC9, RPL37A, FCRL6, KIR2DS2, ABCB1, DUSP14, SRA1, CAMTA1, ZEB2, CTSS, LIPA, MDH1, GZMH, S100A9, IL4R, ADGRE1, SIGLEC7, CFL1, ADAM12, CCL23, BASP1, CD63, DAPK2, PNOC, TSLP, CXCR1, CD27, EGR3, COL4A4, SELL, RNF125, RPS7, LAMP3, WIPF1, IGF1, PDE4B, NIBAN3, CYTH1, BCL2L1, F12, TRAT1, FASLG, GPSM3, UBA52, FZD2, FES, ACADM, CD3E, IL18BP, LAMC1, COX7A2L, BST1, FCER1A, IRAG2, PHLDA1, STAT5A, HOXA1, B3GALT2, KANK2, CLCN5, LST1, LONRF3, MS4A1, ST8SIA4, CFLAR, BIRC5, ATP5F1A, GRIN1, CCL5, CDC7, STAC, CPA3, CALD1, CCL20, SMCO4, PRDX1, EZH2, MSRB1, GZMM, RARA, LDB3, VNN1, PTGER2, TRIB2, PSMC4, KLHL21, PRC1, DUSP6, IL2RB, AIM2, FURIN, GLIPR1, AHNAK, FUCA1, FCRL2, LIME1, IFT80, SAV1, CEACAM3, TLR9, EVI5, SERTAD2, SLC6A4, SIGLEC8, CSF3R, CD4, DCAF12, CAPZA1, TOX4, ELMO2, HLA-E, KDM4C, CDK5R1, ISM2, SIK1, HTR2B, MYL6B, CDKN3, CD70, IGF2, IRF1, METRNL, ANXA5, AMPD2, WNT5B, HS3ST1, CR2, MICAL3, GLUD1, PSAT1, ZCRB1, FCGR3A, RUBCN, CD47, UPK3A, GATA3, VCAM1, SIGLEC14, CD53, UPP1, GZMA, CASP3, FCN1, TFEC, KRT86, IFITM2, DEPDC5, CENPF, C2CD4A, APOL3, CD300LB, CXCR2, DAPP1, AHSA1, GDE1, CRTC3, MARCO, CEACAM8, SIGLEC1, GATM, CD36, BMI1, NDUFB9, FBXO30, NPL, CDC5L, MMP25, CFHR3, DAXX, GPR183, ASGR2, ADA2, TNFRSF6B, KLHL7, DAB1, CTBS, CD68, BTN3A2, YBX2, ALOX15, ADAMTS12, OFD1, STAT5B, CD33, DACH1, KRT23, CD300E, CD209, DLL4, KLRG1, DAPK1, BLK, CDH2, THUMPD2, ANKRD22, LGALS1, CCL13, TREML4, SELP, FGF2, ATP10D, IL1RN, CLEC4A, FABP5, TCL1A, PQBP1, CMKLR1, CMA1, CD79B, PDCD1LG2, PDPN, PLAU, AMT, ENTPD5, CSF2, GPR137B, GIPR, RPS24, MARCKSL1, CXCR4, RNF141, CDK5, CD72, CCL18, CSF2RA, SIGLEC5, FPR2, PTGES2, HIVEP2, RAE1, GPR27, GNLY, KIR2DS5, CD83, CCNA2, DARS1, CD151, CD22, CTPS1, HLA-DMB, TNFAIP2, SAMSN1, IDH3A, STAP1, CLEC7A, OGT, BZW2, FCGR2A, LTK, PROK2, MLST8, C1QB, ATP5MG, S100A12, CREB3L4, REPS1, ACTN4, HNMT, SLAMF9, GPRC5C, TNFRSF1A, TACSTD2, CSE1L, CPM, IL17RE, IL17RC, FOXP3, NCOA4, RYR1, PELO, DHFR, ATP6V1A, CD1D, HAL, ATP5F1B, LAMP2, ACAP1, DDX55, MAN1B1, PRSS23, GBP3, RUNX2, RHOA, ITGA2B, MMD, GASK1B, ITGAM, ACTR3, CCNB1, CD37, FRAT2, RETNLB, FCRL5, GATA2, SLC15A3, DUSP2, EMP3, ESCO2, CSTA, SH2D6, NCF1, CEBPA, CHST12, RNF128, NR4A3, CCNA1, CNR1, CLEC10A, FRMD4A, CXCL1, TNFRSF17, LTC4S, TXNIP, C1QC, CD200, AXL, EXOSC9, CLTB, THBD, CXCR6, RETREG1, BRIP1, RAB1A, ALCAM, CLEC4C, SLA, ANK1, CARD8, MOCOS, TRAF1, CDA, MFAP3L, C1orf162, KNTC1, KIR2DS1, ERBB3, C1GALT1C1, SP100, DYNLL1, APOBEC3A, CSNK2A2, ADRM1, ITGA9, DYRK2, CCR5, HSPA6, DOC2B, HLA-DQA1, CD55, RCSD1, CCR9, SMAD4, VIM, HRH1, GPR65, BTNL8, RAET1E, GMPR, MMP12, CD7, DAB2, CAVIN2, ADCY9, CD180, GM2A, CCL1, LMNB1, TNFRSF10C, SNURF, NME8, PTGS2, GNG7, ENPP1, P2RY10, HDAC9, CLIC2, GFPT2, GSS, PDCD1, FPR1, ATP6V1B2, FUT5, ATIC, OSBPL1A, CD19, LRRC42, BIRC3, FOSL1, GABARAP, TREM2, PDIA4, CD6, CCL3L3, MGAM, DLC1, NEFL, RDX, KIRREL3, NFKBIA, CCL14, FCRL3, CDHR1, SPP1, DOCK9, LCORL, L1CAM, BCL11B, ULBP1, CD160, FCRLA, FKBP4, IL17C, NCR2, IL17F, ASGR1, ZAP70, ST3GAL6, RAB27B, FCGR1A, XPO6, ITGA4, CD302, IVNS1ABP, EIF3M, CD2, TAGAP, SLC18A2, SLC25A37, ARHGAP25, RAB38, ARHGAP15, CRTC2, STX4, NRP2, LRP1, IL12A, C5AR2, F13A1, SIGLEC6, SLC35B3, MPL, AKNA, ALDH9A1, P2RX5, NUF2, ETS1, MAK, PKD2L2, AKT3, RPS9, EXOC6, TNFRSF11A, C5orf15, PDGFRL, GSTA4, NRP1, FYN, ABCD1, CD14, CREB5, TEX264, TIMM13, FTL, MRC1, HSPA4, RALB, NOTCH3, CREB1, FGF18, HLA-DQA2, CTSG, ELMOD3, ITGAL, TIPIN, MNDA, IGSF6, SIRPG, MMP15, HELLS, CTSZ, ACP5, KIF11, BST2, TBX21, CCL3L1, PARVG, IL17RA, MC5R, ENC1, PORCN, ZCCHC2, NOL11, CCT6B, LILRA5, TRAF3IP2, VNN2, GPR18, KIR3DL2, NTRK1, KLRC1, PHRF1, IL32, FCGR3B, CCR2, PTGDR2, KIR3DL1, ITIH2, NOS2, AIF1, CD59, MPZL1, BBS12, KIR2DL3, HLA-DPA1, SIT1, CD40, ASB2, RGS16, CBX6, GEMIN6, PLA2G4A, DPP4, SOX5, CNPY4, GNAI1, GPT2, SELE, P2RY14, BCL2, CASQ1, CRTAM, LILRB5, AHCYL1, FUT4, HSD11B1, LSP1, CASP5, TRADD, DPYD, PTGS1, BCL6, ABCA1, CCL4, FERMT3, IL23A, ADAMTS3, PNPLA6, DAZAP2, AQP9, ITK, HDC, EIF1, HAVCR1, FN1, FABP1, MYC, FCGR2C, NCR1, RNASE3, LAIR2, ATM, CYP27A1, PILRA, IARS1, HDGFL2, HEY1, FCRL1, HLA-DOB, PTRH2, AHCYL2, NUCB2, CCR7, IL26, CDC25C, EXO1, CDH3, MICB, UQCRB, ITGB2, CD101, MINPP1

Column: 12885_2023_10584_MOESM1_ESM.xlsx-Supplementary_Table_S4-Supplementary_Table_S4_Identification_of_cuproptosis_related_lncRNAs
Genes (12): DLAT, DLD, LIAS, DBT, PDHA1, SLC31A1, ATP7A, PDHB, ATP7B, LIPT1, DLST, GCSH
